Paper: PMC11758933
Gene lists read by software from the paper's tables and supplementary files (Rummagene). Names were converted to human gene symbols, whatever the organism studied; row order is not kept.

Column: iovs-66-1-52_s002.pdf-1-Target
Genes (9): SMAD3, RPL13A, MMP9, COL12A1, TGFB1, COL1A1, POLR2A, AXIN2, WNT10A
